Paper: PMC9120926 (part 2 of 4)
Gene lists read by software from the paper's tables and supplementary files (Rummagene). Names were converted to human gene symbols, whatever the organism studied; row order is not kept.

Column: Table_8.XLSX-hsa-mir-100-Target
Caption: miRNAs. We found target genes for 8 common miRNAs by searching the miRtarbase database (**Supplementary Table 8**)  Target genes corresponding to shared miRNAs  Click here for additional data file
Genes (382): TM9SF3, UTP4, RHPN2, NGRN, ZNF215, TIMM8B, RCN2, TRIM4, USP1, LIN28B, MAP7D1, ACTR1B, CUL2, WWC3, OXGR1, GNS, RAP2C, ZBTB25, CCNG1, TEX264, AGPAT4, LDHB, HACD3, RPS15, ARFGEF3, ATP1A2, ACTB, RAD51C, KLHL15, SRSF11, H4C3, ATM, GTF2H1, FOXN2, TMEM135, DEAF1, RPL7A, CAPNS1, EIF2A, XPO4, SMAD7, ZNF576, GOSR1, MED12, PACSIN1, CREBRF, KATNBL1, DCBLD1, NDE1, YBX3, CCDC18, STRIP2, SET, KATNAL1, SEPSECS, ZNF701, ODC1, SETD1B, MAPK1IP1L, CBX3, ZNF264, OSMR, BCL10, KDELR2, PKNOX1, RPS15A, HSD17B13, POFUT2, ALDH9A1, SMCHD1, FARSB, C5orf22, RPL14, RPTOR, CXCL3, TENM4, RPL39L, UBE2E3, ANAPC1, CYP26B1, TMED4, UBB, PNRC1, NUDCD2, RIOK2, PAPSS1, OXCT1, BECN1, APBA3, RLIM, THYN1, H3C12, ZFP3, MORF4L2, EIF5A, RPL10, CDC50A, EWSR1, ZHX3, RB1, UBXN2B, TCP1, EPDR1, NDUFA9, VCP, LIF, TRIB2, ZNF595, H3-3A, SLC17A8, KBTBD8, FAM221A, FBXL15, CTC1, ZFP36L1, SEMA5A, GRHL1, WTIP, DHCR24, RAB33B, H2AC18, ALG3, NAPEPLD, CEPT1, NPY4R, PLCXD3, PAFAH1B1, TMC7, FLT1, PTP4A1, LRIG3, GFOD1, RASSF4, MRPS33, SAT1, FAM161B, H4C15, LEAP2, HDIP1, DFFB, LARP4B, PIKFYVE, ZNF525, SYPL1, TSC22D1, MTO1, HIVEP3, CAMKK2, QKI, MAPK6, BAZ2A, PPP3CA, LRRC41, DDAH1, SF3B3, ATAT1, HSPA14, NFIA, ESR1, SREK1IP1, CCZ1B, TPT1, RAP2A, H2AZ2, SMARCA4, ORC2, ZNF616, CACNG7, ATP2B4, ANKRD28, SRSF7, EMX1, PATZ1, ACTBL2, CERT1, EIF5AL1, LIX1L, CNIH4, DAZAP2, MTCL2, DCAF6, RBM19, MMP13, NLRP3, KANK1, TERF2IP, CASTOR2, DDX21, UBQLN1, CCNYL1, DPY19L4, KPNA2, C21orf91, E2F3, CCN1, YTHDC1, RRP8, HMGN1, ERP44, PCBP2, SRD5A3, VLDLR, PRRC2C, SYT9, STOM, PLK1, ABLIM1, BAZ1B, DOLK, SLC25A12, NDUFC2, CNBP, RAB5C, FOXP1, THAP2, RRM2, UNC50, TSPAN14, RPL21, PSMA2, TAPBP, CREBBP, INSIG1, MKLN1, PHKB, RPL7L1, PTPN9, SNX4, SON, OXA1L, RPL19, ATP2A2, TRIM13, CBFB, ABCB5, SKI, IGF2, GRB2, RPL10A, SGK1, SLFN5, ZNF511, DNMT1, AKT1, RPL15, N4BP2, OTUD3, LEPROTL1, PRDX1, HS3ST2, UBN2, SGTB, ZNHIT3, STX16, MAPRE2, CLDN11, ORC5, NUP205, LYSET, RPL26, LRRC57, IFIT3, HNRNPUL1, CDCP1, PPP1R3F, AREL1, TASP1, ATP1B3, ASPA, UBA2, POU2F1, DNAJA2, NSF, RPL36A, NDUFA2, FKBP5, CUL1, NT5DC3, ATP5F1A, EGR2, SNRNP27, SAP30L, IARS1, MBIP, NOP2, SMG1, MITD1, CDC73, RPL7, GABRB1, PAX8, FXN, ARPP19, SMARCA5, EEF1A1, RPLP1, MRPL3, RPS27, XRCC6, MAP4, CKS1B, BMPR2, SLC12A2, RPS8, PGM2L1, VPS45, AGO1, CTDSPL, PRAMEF8, PSMA5, MTOR, NIP7, LNPK, PCBP1, BCL2L13, IL1RAPL1, AGPAT3, PCDH7, ID1, GDE1, SOX3, ITM2B, RARS1, RPL5, NTAN1, RAP1B, NCOR2, PPTC7, SMPDL3B, FGFR3, GTPBP1, ATP5MG, COX5A, ZBTB7A, MACROH2A1, ANAPC11, PURG, MT-CO2, ENTPD7, RMND5A, APEX1, ACSL3, PSMG2, MED19, DUSP4, PANK3, GNG5, PRELID3B, PFN2, SERBP1, FOXO3, RPL31, CMSS1, MT-CYB, S100A10, GTF2E2, JPH1, AP3M1, GNA13, STK26, LPP, QSER1, HOXA1, PRAMEF7, MAFG, SLC39A1, PPP1CB, COL4A1, CNN3, WDR4, ORMDL1, UBE4A, EDEM1, HMGB1, IGF1R, XRCC5, NECTIN3, NUDT3, CUL5, YWHAE, CTDSPL2, GREM1

Column: Table_8.XLSX-hsa-mir-125a-Target
Caption: miRNAs. We found target genes for 8 common miRNAs by searching the miRtarbase database (**Supplementary Table 8**)  Target genes corresponding to shared miRNAs  Click here for additional data file
Genes (1654): PARM1, SLC22A15, IFFO1, HDAC1, UBASH3B, SLC45A4, ZXDC, UNC45A, TSC1, ZBTB10, PDPR, POFUT1, DUSP6, COQ9, PBX1, PSAP, TMEM123, KREMEN1, MBD1, NAT9, VPS36, DEDD2, FUT2, IL33, TMEM59, ZMPSTE24, EVA1A, ARCN1, DDX19B, BFAR, STOX2, ZNF576, PIGO, CTDNEP1, HIF1AN, AS3MT, SIX1, ISLR, KLF3, TMEM222, MTFP1, EPCIP, BCL2L13, ZNF75D, BTG2, CYB5R3, PRC1, TAPBP, C2orf15, NT5DC1, PRKX, ARRB2, ARHGEF39, PROS1, PLEKHA2, NAPB, XTBD1, CRX, INSYN2A, MAU2, DTX4, HLA-B, FERMT1, ZBTB7A, LYPLA2, ITGAL, BORCS5, RBM27, SP5, TP53, LTAP1, IPPK, VPS53, CSNK1E, ZNF629, OSBPL10, MAPK9, VMAC, FOXD4L6, DCLK1, MYC, NME2, GUCD1, SAMD12, ZNF699, IGF2, ATCAY, TIRAP, SERINC5, RNF157, GLYR1, MTA1, SP7, ZC3H11A, DBF4B, SALL2, PAX6, ZIC1, LFNG, WWC3, IGFBP5, LIF, CASP2, EFR3A, ZNF286A, CLK2, TFDP2, TNFRSF10B, PDIA3, FBLIM1, NLRC5, CA13, ZKSCAN1, HRH4, LEPROT, ARPC5, JRK, S1PR3, OTUB1, TOB2, NUP58, PRIM1, CCDC142, CLN8, NSL1, MYOM3, KRTAP5-9, ITGB3, C11orf98, ZNF275, ST6GALNAC6, P3H1, OAS3, MFSD11, NACC2, GOLM2, URB1, KANSL3, ANKRD62, TBC1D22B, CSF1, HTT, KPNA6, ZMIZ2, CRB2, MLLT10, RAPGEF1, SPARC, DCUN1D5, YIPF3, SNX2, SF3A3, TMC8, HSPA4, COPZ1, ZNF320, CGGBP1, XAF1, SPATA2, BLCAP, CKAP4, BSCL2, GLB1L2, SKI, GGA1, IFT46, RETREG3, MAPK3, PRR11, IFIT5, FOXL2NB, ZNF43, SURF4, ESRRA, RFTN1, AFG2A, TRAF6, TMEM38A, FEM1A, PRDM4, COL5A1, PGC, NAA50, USP5, TMEM184B, PCDH15, MMD2, NDUFA6, HSPE1-MOB4, SMURF2, ZFP69B, SLC7A6, DHX57, ASTN2, HEXIM1, PHF23, WNK3, SLC67A2, IL4R, PEG10, SGTB, STK4, ZKSCAN5, MOB3A, AKNA, ZNF562, SCARB1, ETNK2, GMFB, CTDSPL2, FFAR4, FBXL18, SIT1, ZBTB4, C8orf58, CLDN12, LPIN3, SMCR8, NCLN, MEAK7, ZEB2, EIF2S3, N4BP3, RGS4, SEC14L3, PATJ, GK5, TGOLN2, RGS12, SLC9A6, PTGFR, GBA2, GLG1, SNX27, NUDT4, FOXD4L1, RTL10, TXLNA, PPIF, FBXW8, ARHGEF7, MYSM1, ZNF586, IL17RA, PRKCA, TIMP3, APOH, WSB1, TSPAN14, IFIT2, BCAT1, ARRB1, PYROXD1, RAB6B, COLQ, RBAK, CCDC124, SRGAP2, MAPK15, TMEM132B, HMGCLL1, VEZF1, PAMR1, RIPK1, TOR2A, C19orf12, SGCB, MCRIP1, NNT, TMPRSS5, ACTR1B, PRKCE, OGT, TATDN2, FAABTP, TP53INP2, ITGAV, KCTD20, MOB4, MPDU1, LPIN2, MCFD2, IL1RN, FPR2, DRAM1, ANKRD45, CD34, RAD1, TMEM192, STIMATE, ERBB3, ZNF621, PPP2R5E, PAX5, SLC1A5, DNAJC21, GALNT1, SLC23A2, ZZEF1, ZNF776, EMC1, MTRF1L, TBC1D1, PRR13, TNFAIP3, PCDHGB2, KBTBD6, OXSR1, UBE2L6, TUBGCP4, GLTP, PPP2R1B, TFRC, AHRR, STAT3, NBPF3, SPATA13, RAB29, TAP2, PALM2AKAP2, LMTK1, ARMC10, INTS15, TNS1, RPL9, HCAR1, CTDSP2, SETX, ZNF343, PLIN3, HPS6, WNT7B, GIT1, SNX5, ELOVL1, HCN3, CSNK2A1, RUBCN, EMID1, KIF6, MTF1, DOCK3, LRRC8A, IL23R, PACS2, HMGB3, YEATS2, FRY, RNF185, MAP2K7, NR4A1, PROCR, CREB5, ZNF740, GCAT, SF1, CSRP1, RRP15, ZNF439, FZD8, PACSIN1, RELL1, E2F8, PTPRE, TJAP1, TMEM116, PIGS, GGCT, SMIM3, PCSK1, NIT1, ERBB2, CHST5, COL22A1, NXPE3, MAP1LC3B, YOD1, ALKBH5, FZD3, FCF1, TLCD2, CLEC2D, FNIP2, LONRF2, ARL1, NPLOC4, PKD1, ZNF697, BHMT2, SORD, IFNE, MAP3K1, RTCA, RC3H1, XPO5, CHI3L1, SLC11A2, TK2, HOOK3, TSPAN3, CD59, ZSCAN25, C19orf25, ROCK2, YES1, SUGT1, URB2, AGO2, AK2, ZNF263, NADK, STOML1, SLC35A4, C1orf198, FOXC1, EEF1A1, MACF1, MECP2, ZNF445, LCE1A, PDE4C, L3MBTL2, CD248, TP53INP1, PANX1, TTC4, CRAMP1, SLC6A6, TMOD3, B3GLCT, PLSCR1, TMTC3, NCBP3, FUT6, NICN1, SORT1, TRIAP1, DKK3, AGPAT3, SRPRB, FAM20B, SGPL1, MED1, FXR1, ETV4, RYBP, CAPRIN1, WDR77, TICAM2, ACP2, ZMIZ1, AACS, SLFN13, TPM3, DRD4, RTN4, DHODH, KCTD5, MRTFB, IL24, RAB1B, SMDT1, GPX1, CYP20A1, HMG20A, ZNF395, BTF3L4, KCNN1, ZNF543, LSM4, DPYSL2, KLHL8, JAK1, RRAD, PLEKHM3, CRK, LMLN, BAZ2A, PAM, SLC2A3, MUS81, ZNF333, ARID1A, MT-ND6, NDUFA5, PPP1CA, PPP1R12B, COIL, YWHAG, SNAI1, POLH, ALDOA, MAPK1IP1L, CCDC93, ASAP2, KCNJ9, FAM168B, KLHL28, NARS1, INTS9, LGALS3BP, WFDC6, CYTH2, POLR1A, TMF1, EMP2, PLS3, FADS6, ZNF737, ITPRIPL2, EIF4EBP3, P2RX7, TXNRD1, TMEM167A, ZNF519, BSG, SERPINE1, UNC45B, NIBAN2, PTPRT, AP5Z1, SEC61A1, CRCP, GSTCD, OMD, ZNF652, SLC9A8, MAPKAPK2, CFAP263, ZNF724, ZNF106, ZNF160, GK, SRSF8, WDR41, EDN1, TTC8, KLF9, MORC2, ZC3H10, GPR153, RUNDC1, TANC2, FLNC, TRDMT1, MTRFR, PIP4K2B, ABCC5, SPON1, SCLY, CYTIP, MAT2A, ZNF517, RHOQ, GPR107, PFKM, RAB43, DDX42, ERCC6, NEGR1, TNS3, TMT1A, DBT, CZIB, STAC2, RAB34, DNPEP, WASF2, ESYT1, KDM7A, TNPO3, MTNAP1, B4GALT3, ZNF81, RNF4, IL17RD, ANAPC16, NAIF1, NOTCH2, TMEM97, CLCN6, PIK3C2A, DNAJA4, CLEC5A, PDE6A, CES3, SAR1B, NPM1, ZNF346, WSCD1, PAN2, KLHL21, ABHD18, CENPP, ATOSB, SLC6A15, GATAD2B, ZFAND1, DNAJC5, SMC1A, DDX21, CYCS, STARD7, UBR2, MTCL2, CAPZA2, BTN1A1, H6PD, TMEM154, TMEM231, FBXO21, PPP6R3, ACTR1A, KPNB1, CYB5D1, ZNF708, NCKIPSD, POLE, SLC35G1, TXNDC16, ANKRD36B, C3orf18, ELK1, BCL9L, PKIA, CAB39L, SGK1, ATXN1, HAX1, TPM2, NINJ2, COA5, NUP50, TNFSF14, BCL2L14, SLC39A8, GPHA2, SLC6A17, BLOC1S5, UBTD1, THBS1, WAPL, GPC4, ATXN7L3, ZNF506, SAP30L, IRF1, TTLL12, NBPF14, CCR4, UBE2L3, TMED7-TICAM2, PSMG3, MCAM, MAPRE1, TMEM87A, PCYOX1, UPK1B, SNRNP40, SCRN1, ZNF549, TSPAN11, ZCCHC8, MYLK4, PPIA, SP1, SELENOW, APOL4, CHID1, GNL3L, TNPO2, ZNF177, UBE2J1, SUN1, CD47, BRCC3, COPS7B, TBC1D13, SSR2, YWHAB, NECTIN2, PVR, RNF26, OTUB2, ANKRD35, GRM6, CTNNBIP1, IKZF4, IGFBP3, SMAD4, RBM17, CEP97, EGFR, MCL1, PPM1F, C6orf89, TM7SF3, ZNF385A, CMTM3, CDH6, B3GAT3, ASB16, ORAI2, MIGA1, ZDHHC9, DCTN4, SRGAP3, AIPL1, TAOK1, MUC6, ATP6V1B2, NOA1, REST, CREB1, CBLL1, RNGTT, STX18, NR1D2, HOXC4, PHC2, ETV6, TPM4, BCAM, TMEM266, PDE4DIP, RRP1B, PISD, OSTM1, MSANTD3, SEMA4C, KIAA0232, DHX33, KCNK6, CDKN1A, CASP10, FBXW5, IL21R, ANPEP, MSRB2, LBH, PFAS, TRIM25, SHC1, ZNF281, MANF, NAV1, DPYSL5, MMP11, CALCOCO2, WARS1, ASRGL1, KNOP1, PHAX, ATP1B4, USP31, MPP2, PRKAG1, MYOZ3, MAP3K20, UBR7, JMJD4, RARA, BMF, SEMA5A, PRY2, KHNYN, F2RL3, RTN2, CTSB, MMAB, NT5C2, RSAD2, CDK16, KIAA0930, RNMT, DCAF10, SIGIRR, MBNL2, MEAF6, CRKL, SECISBP2, NEU1, LRP1, FRMD1, ERCC4, NUP153, USP53, PPP1R37, NPR3, CCL5, VTCN1, C8orf44-SGK3, H1-10, MAP6, SWSAP1, LPP, PTBP1, SELENON, ATP5MF, MRPL15, PTGS1, TMEM214, COX14, PC, MYO5A, NTRK3, MIB1, SH3BP5L, ASB8, TMEM50A, E2F7, SLFN11, FCRL5, NUP155, PTGFRN, USF3, SLC37A2, GFAP, OPRL1, CSGALNACT2, LYRM7, FLII, NBPF15, EEIG1, CHCHD3, SREK1IP1, DHTKD1, DNAJC22, EIF4E1B, ZNF850, EAF1, LDB1, MTHFR, TRIP12, TMEM37, LBX2, RPS6KA3, RREB1, PANK1, DCAF4L1, C12orf76, ERMP1, ORC6, MFAP4, GJB7, LMBR1L, WDR31, SGK3, PPIL2, ARFGAP2, KIF1C, GOLGA8B, IP6K2, HECTD3, RARRES1, TMED9, SMCO4, POMP, MAVS, FAM131B, KIF1B, MMP14, DDX11, FOXRED2, HEG1, GRIP2, FANCF, PRDM1, GPRASP3, UBE2G2, TRIP11, MANEAL, DNM1L, ENTR1, FNDC4, TMOD2, DIP2A, EDEM1, PTPRS, TGFBR3, TMBIM1, TNFRSF19, ARFGEF3, CDC42EP2, GCOM1, RALBP1, MTAP, CHST3, ANKRD33B, CASD1, MGP, CLCN7, DGAT1, PYCR1, UBN1, PAN3, ZNF430, HOXD1, DNAJC9, NFATC4, ZKSCAN2, ELF4, PGM3, KLF16, TYW1B, DNAI2, PLIN4, PTPN14, KIRREL1, WDR1, KLB, RRM2B, B4GALT5, COLGALT1, DYRK2, PHF20, PSMB9, NKIRAS2, WAC, PPP4R3A, ZNF100, PRPF38A, GNE, NUDC, DHCR7, EFR3B, CLDN19, MAB21L3, BRMS1, TMBIM6, ADO, LRP12, GPR39, CORO1C, SAR1A, RMND5A, FKBP11, SLF2, ADH1B, TIMM50, CORO2A, FBXO27, MYL9, TOR4A, USP37, SYNGR1, GPRC5A, BCAP29, GOLGA8A, SNX33, IFT38, CD82, ZMYND19, ACKR2, CDIP1, IVD, NLN, KCTD15, NGFR, ARSA, CYBC1, SUMO1, HSPG2, MAPK14, SLC38A12, TMEM203, TOR1AIP2, LRRC15, RANGAP1, VPS51, PLIN2, FAM217B, MCTS1, TRMT2A, THRB, MSS51, DDX54, KIAA0513, HK2, TMEM41A, KBTBD2, VEGFB, FLVCR1, DNAJC6, PLXDC1, OTUD4, FRAT2, ACVR1B, MTERF4, SPN, ZSCAN29, MPRIP, SLFN5, PLBD2, SCARB2, POFUT2, LDLRAP1, ARHGAP19, PDCL3, GSS, POM121, CASC3, RFC5, MINDY2, SWAP70, MASP1, RPS2, TLR4, CYP4V2, OSTF1, HELZ2, ENPP1, TP53BP2, SH3BGRL3, FKBP14, IER3IP1, KCNIP3, PTPA, PRY, VEGFA, CDHR3, UBAC2, CTPS1, KNSTRN, VPS18, STX7, PLS1, PDCD6IP, ALPK2, ARID3B, PGK1, ZNF710, OGFOD1, NPHP1, ETNK1, ELOB, MAST3, EDC4, OSMR, DLST, NADK2, STC1, ZIC5, ZNF483, UBE2E3, MTFR1, RFLNB, POLL, ARHGAP12, MSRB3, ZNF780B, RINL, CSNK1G1, TIMP4, SLC30A7, RTF1, GORASP1, AGT, DIDO1, POM121C, FAM32A, PLD1, NOP16, PRR3, PBOV1, GOLGA1, CHCHD5, CLEC16A, SCD5, CXorf38, TSPYL1, DAZAP2, CGNL1, CACNB2, NDUFB6, NABP2, GM2A, PTMS, RASSF1, XIAP, MKNK2, DCTN1, CMBL, SMAP1, NAA15, PSMD9, PRRG1, MTX3, MPEG1, TATDN3, EXOSC2, ZBTB8B, FBXO31, COL6A1, DEF8, ZNF875, ZNF585B, ALDH3A2, ADAM19, ARFGEF1, ASPHD2, TBX15, CAPN1, SMC2, PSMD13, FOXD4L3, MRPS10, BMP8B, REEP3, ZNF714, LACTB, SS18, KATNAL1, FBXL20, RPL30, BDNF, MRPL50, IL33R, CIAO1, RNF44, TM9SF4, HAPLN4, KIAA0319L, MEN1, PRR23A, DAAM2, ZNF580, VPS4A, ATP5MC2, EEF1G, CYFIP2, DNAH11, TEF, ING4, MSI1, GNB4, TMEM135, GIGYF1, SHISA5, CREB3L2, SPIRE2, SIRT7, ANKRD50, EIF1, NWD1, FXN, SLCO2B1, SNAI3, PTPRF, RHOA, USP46, KLF6, EREG, MARF1, PIGG, CRB3, SLC15A2, ZBED4, NOL9, OAZ2, IBA57, SASH1, TERF2, GATAD1, FYN, PPP2R1A, ARPP19, CDC14B, COL4A1, PXMP4, NRF1, KIAA0753, ELMO2, TFCP2L1, IL6ST, ZFP62, AEBP2, MRPL30, RALGAPA2, HOMER1, ZNF578, ELOA, FURIN, PKP4, ZDHHC6, RNF187, ANKHD1, PAQR3, CD244, FAXC, SANBR, HSPA4L, RPRD1A, POLR2E, TPI1, MON1B, EIF2A, TASOR, C9orf78, NXF1, RAB3B, MCC, C8orf33, OPA3, PCMTD2, LRP10, PDAP1, GALNT15, SMYD4, ATP10D, CHURC1, SNX24, ARPC2, C1D, ZSWIM6, CCDC137, STAT2, DGKD, TBC1D5, FBXO10, ADCK1, FBXL2, HLA-C, ASB6, MS4A3, LAMB1, TNIK, HES2, STARD13, CBX5, NRSN2, TGIF2, CD99L2, DNAAF9, SCIMP, MICOS10, ZNF37A, RGS16, RAB4A, NUFIP2, CBX6, E2F3, BACE2, TAB3, ATG9A, METTL15, IRF4, FANCC, PGRMC2, CISD2, FAM163A, MVB12B, SLC7A11, FADS2, AREL1, DPM2, FERRY3, OMA1, BPNT2, NHLRC3, LANCL1, RSPO3, DVL3, RECQL5, GATC, GRB2, SBNO1, DCAF7, MAP1B, SMIM14, PDPK1, TMEM161B, NIN, PRKCI, IFFO2, SLC48A1, GALNT14, MADD, C15orf40, PPP1R3B, ALDH3B1, CDR2L, PIGT, CDC42BPA, USP2, PRMT2IP, TRAM2, RBFOX2, SLC16A6, NUMB, ZNF557, B4GALT1, RNF19B, NECAB3, ATP6V0D1, TDG, IP6K1, TEAD3, PAPSS2, SLC35A5, ITCH, RPS6, BTBD9, ZNF471, SEL1L, HIP1, NUP133, YTHDC1, KANK4, PCDH11X, CRNKL1, ADAT1, GP2, SYNJ2BP, YIPF4, TGM2, LIN28A, ZNF619, MFN2, COX7A2L, NAA25, NDEL1, USP40, SCD, ZBTB44, SLC39A7, MTUS1, TSC22D1, ATG4C, PES1, TBC1D2B, ZFP14, METTL21A, PEX13, GRHL1, ZNF641, DCLRE1C, DPP9, SDK1, FARP1, TMEM242, PTAFR, NUP37, ERO1B, FOXD4, PTPN3, LIPG, TENT5A, FZD5, RAB2B, WDR12, KIF24, AGO3, STK10, PARP9, ADAM9, HUNK, SYNGR2, PGPEP1, TOP3A, HTATIP2, LIAS, TRPV2, KLHL3, PDE7A, GGT6, RHOC, TRIM62, CAP1, RNF114, TTC31, RHOT2, ENO1, TIMM44, IL1R1, VDAC1, LIFR, INSR, HID1, POLM, PAFAH1B2, RBBP4, PMM2, SLC4A8, SHISAL1, BCL2L15, MCUR1, MEGF9, FADS1, HNRNPUL2, NT5E, AMBRA1, APOL6, PHLDA3, MICALL1, EPN3, SET, NISCH, KCNN3, CPSF6, MUL1, ZNF74, SS18L1, PPT1, PRELID3B, IGF2BP2, ABHD4, PDK2, BAK1, TLCD5, S100A16, DENND1A, ENTPD2, SLC4A1, ZBTB43, UBE2R2, ADGRA1, SLC35E4, PUM2, GAS7, CECR2, ZFYVE1, FAM174B, NCOA2, SLC38A9, PPAT, GATD1, ARIH2, PPCS, BCL2L12, AEN, YPEL1, SERPINH1, SUPT7L, TCF7L1, EIF3I, UBE2G1, RPL37, RNF20, CEP164, CHRNB1, G2E3, SNRPB, PLA2G4E, RPL35A, IRF2BP2, KLC2, LACC1, ZBED1, C2orf72, ZNF264, SUDS3, GOLGA3, SAP30BP, CDC42SE1, GLIPR1, ANTXR2, MELK, TRIM72, APPBP2, WDR5, TIMM8A, BCL2, BAIAP2, PAG1, SNX19, HIPK2, TMEM245, GRIN2A, BDKRB2, ERC1, ERLIN2, GABRA4, C1orf226, LYPLA1, FGFR1, ILRUN, HILPDA, KLF13, VAMP7, SPNS1, PARVA, EIF4EBP1, SLC30A9, WNT3, CDK4, OGA, FGF7, UQCC1, MAPK8, IKBKG, ARFGEF2, NEDD4, CDIN1, NBPF11, IKZF2, BSDC1, GBP5, SLC68A1, AIFM2, ASAP3, ZSWIM4, KXD1, MAPK12, ENDOD1, TAF1, METTL2B, EIF4E, DDX51, SPRTN, ITGA6, GPSM3, AFAP1, CD300E, WIPF2, YME1L1, TRIM37, GNAS, LIMD2, ATL2, SSH1, BBX, ITGB5, MED11, VPS4B, LGI3, UBL4A, CYP26B1, CSF2RA, ZNF518B, DOK4, PPIE, LUZP1, SLC26A6, SLC7A14, DCUN1D2, DUSP3, MYO1E, AGTRAP, RAB31, CXCL12, PPP2CA, SNX8, ATP13A3, LINS1, PREPL, CSTF2T, ATP6V1A, MAPRE2, HMGCR, ANKHD1-EIF4EBP3, WDR5B, GLUL, IFNG, EIF1AD, SYT15, CLIC4, EXT2, RHBDD1, DEGS1, ZDBF2, TRPS1, CRIP2, FBXO45, THRAP3, CMTM6, ADIPOQ, NASP, TMEM101, MMP2, RBSN, GPT2, IFRD2, ELAVL1, SEC16A, KIF5C, NMT1, PLEKHG5, C1RL, SRSF3, PPM1H, PIGP, PFKFB2, SLC31A1, CIAPIN1, SEMA4B, NUP62, NCMAP, TUB, CHTF8, FMR1, MLLT1, NPHS1, CELF1, ZNF551, PRRC2B, PNMA8B, SNX4, WDR26, ZNF665, RIT1, AMOTL1, C2orf68, RMND5B, GTF3C1, BBS5, CD84, SIRPB2, HIGD1A, GLB1, PLA2G4F, ATRAID, ISG20L2, MANBAL, EXOC8, MLEC, FRMD6, ENTPD6, EXOC7, LIN28B, CDS2, ST3GAL1, GARRE1, P3H4, NOL4L, OSBPL9, TMEM9, FIBIN, CAVIN1, TNFRSF10D, AHCYL1, MARVELD3, PSMF1, PHACTR4, HAUS5, LHFPL2, FCHSD1, LIPA, PARD6B, ENAH, NATD1, PARP1, MAP4, CWF19L1, POLR3A, PLCB1, GPAT4, CFL2, TMCO1, KANSL2, PCTP, EHD1, XPO1, MFSD2A

Column: Table_8.XLSX-hsa-mir-125b-2-Target
Caption: miRNAs. We found target genes for 8 common miRNAs by searching the miRtarbase database (**Supplementary Table 8**)  Target genes corresponding to shared miRNAs  Click here for additional data file
Genes (90): MRPL12, JKAMP, TTC21B, PTMA, TMEM81, ELOA, CCDC152, CGAS, MTA2, DAZAP2, POGLUT3, IQCE, SUGT1, GMFB, AMOTL1, NDUFS7, SAR1A, ZNF652, RASSF9, THAP1, SYTL4, ARPP19, NSD1, SLC38A1, TMTC1, CD101, TOGARAM2, STX12, PLEKHA1, VAV3, DR1, ZNF264, MOAP1, RPL9, CAVIN4, C9orf78, ZNF780A, ANK1, BCL2L11, CSTB, ACSBG1, ERRFI1, SIGLEC14, PTAFR, USP46, SYT2, TRAM1, ZNF529, POP1, PJVK, LSG1, SAP30, MTFMT, DIP2A, USP22, SSR3, IGF1R, GREB1, FOXR2, SOBP, GALNT7, DLGAP3, TM9SF4, HNRNPA1, LRATD2, LRTOMT, CSRNP3, ABHD15, AGTRAP, MSANTD4, LHFPL2, OTUD7B, PPP1R12C, TNRC6C, PARP2, ZBTB37, BTG2, DGKH, CSMD2, ASH2L, GIGYF2, MAP3K9, UBN2, OTUD3, TRAPPC2L, FBXO45, WEE1, LRRC1, POGZ, NOP53

Column: Table_8.XLSX-hsa-mir-223-Target
Caption: miRNAs. We found target genes for 8 common miRNAs by searching the miRtarbase database (**Supplementary Table 8**)  Target genes corresponding to shared miRNAs  Click here for additional data file
Genes (649): LPCAT1, LETMD1, BAALC, PCDH10, PDE10A, KCNK12, SCARB1, H3-3B, DPM2, RTN4RL1, POPDC1, TOMM5, SPATA6, UBE2W, PITPNA, CARM1, PRP4K, COA5, LDHAL6A, SLC36A1, ZNF449, ACSL3, CTNND1, UGCG, CNEP1R1, CBX1, ID4, CYP4F11, ZKSCAN4, CSRNP3, TECRL, RRAGC, BRWD3, ARHGAP5, TTC19, PLEKHA6, PBX1, CDK2, NFIC, TCF4, CRIM1, SSPN, COL19A1, SHH, PCGF3, EXD2, ADH1B, FLVCR1, ZNF395, CCSER2, WDR3, STAM, TMEM64, MSRB3, NLGN4X, SLC39A9, DIO2, EPOR, SLC2A4, CD226, MAPK1IP1L, HEXIM1, ATXN1, USF3, MTCL3, ECT2, CFTR, SART3, CYP4V2, HACD3, PSMD8, LIF, ASB11, DNAJC3, MYCBP, FHIP2A, NCOA1, ZBTB18, VAMP4, TSC22D3, FOXP1, IL1RN, RRAS2, VMP1, KMT5B, SGCD, FMN2, PRKACB, NUCKS1, ZNF397, EFCAB11, STAU2, RHOB, DCLK1, ALG1, PLAAT3, SATB1, NEGR1, CFL2, FAM204A, RGS4, E2F1, GZF1, FOXO3, FNIP1, TMPO, CDC7, POTEG, NRAS, F3, VAMP2, ZNF365, SYTL4, F2RL1, SIAH1, SNN, AKT3, TBC1D10A, UBXN4, SPRY4, ZFHX2, SLITRK4, LMO2, GPBP1L1, LMAN2L, KCNJ3, APOL6, CCL3, BTRC, CHMP2B, GPR155, CASP9, ESCO2, SLC11A2, KIF5C, AP3M1, TBX15, IL1R1, CDC27, SMAD9, ITGA1, ANKH, DAAM2, SELENOK, PHF19, TTC4, NEXMIF, ARRB1, HEPHL1, STYX, TMEM9B, HMGB2, MTRF1L, SLC25A26, PARP1, GPATCH8, RBM22, AR, TMTC3, RAB11FIP3, TNS1, RIF1, CAPRIN1, TGFBR3, DAGLB, MXD1, TOMM70, LRRC55, DOCK7, BACE1, DMAC2L, MMADHC, SMARCD1, TMEM242, LMOD3, MEF2C, ZDHHC16, TMEM250, CMPK1, ADAT2, PACRGL, CXCL2, FOXO1, STXBP4, RCOR1, CCND1, RND3, ARHGAP42, OPCML, MAP4, PALM2AKAP2, MX1, NOVA2, ITPR3, PRDM1, UCP3, KANSL1L, FAR1, USP5, LSM6, TRIL, PLAGL2, LARP4B, RFXANK, BRCC3, CHORDC1, NT5C1B, ZNF460, YIPF6, MSMO1, FREM2, CD59, GNG12, AIRIM, ATP2A2, SLC39A13, PPP1CC, CDYL, ZNF860, RNF168, CLCN6, SPIN1, ZNF655, DUSP7, SLC35E3, IBTK, LYRM7, PCDH11Y, WDR26, NELL2, CEP20, ABHD18, KCNQ5, LIFR, MAP7D1, CALML4, ENPP5, SLC39A14, CLPB, LPP, POLR3G, GPAT4, DCP2, MYL9, IL6, CWF19L2, CNOT6L, MIDEAS, KIAA1671, SH3YL1, GTF2H1, TRAF5, DCHS1, SOX5, GXYLT2, ZYG11B, LYRM2, S1PR3, FNBP1L, PAX4, LMO4, ATG12, RTL8A, PSME3IP1, LDLRAP1, INSIG2, TRAM2, PHF7, EPHA1, SP3, LDLR, LRRC31, TXNRD1, GTSF1, CHAF1B, BNC2, DHX33, DENND4C, CBLB, SLC25A32, GLRA2, CDH6, TRIM38, OSBPL9, PALS1, PEAK1, PMAIP1, ASH1L, PLCB1, CLASP1, PDE4D, LNPEP, EIF4E3, DBT, FBXW7, ZBTB40, POMP, AKAP10, PTGES3, SP1, TRIM42, PFN2, BMF, DYM, LSM14B, TIMP2, CHUK, UBN2, RSKR, PLP1, ARMC1, PKN2, AKAP6, GALNT3, STC2, CABP4, ARRDC3, ZNF326, LOX, CALHM5, NMNAT2, POTEM, SFT2D1, BMPR1A, TMEM106B, ARVCF, PNPLA4, SECISBP2L, ARID5B, SNX27, SENP1, EDC3, NT5DC1, TMX1, ZNF500, PTBP2, MKLN1, PPID, THSD7A, GRIN2B, ABLIM3, LHFPL2, DGKH, ZNF587, LANCL1, MON1B, NRF1, ETV3, ARL8B, RCN2, WDR5B, G6PC1, CEP104, SLC35F6, MYO1B, LAPTM4B, TWF1, TRIM13, ABHD13, TMEM167A, HHIP, TARDBP, ENTPD5, IFFO2, NDFIP2, PRPF38A, GPR173, ERMP1, HACE1, PROX1, SELENOT, NECAB1, KLF6, BTBD7, OTX1, TMEM47, ZNF850, TSPAN9, ACTR2, TAL1, HNRNPA0, FHL1, TMEM135, GLUL, NUTF2, STIM1, PAX6, ZHX3, SIGMAR1, EXOC5, WASF2, EPHA5, EYA3, VENTX, PLEKHM3, POLE3, PRKD3, POT1, RNF14, CREBRF, SPPL2A, AMD1, CNTNAP5, PLAG1, PIGH, DMD, CDK16, ADD2, TAOK3, PIGK, BTN3A3, NCAM2, KBTBD4, PRRC1, XRCC3, LBR, KCTD12, CDS1, RAP2A, DCAF7, ZNF286A, RNF4, RARS2, PRRC2C, NPC1, SFT2D3, PIK3R1, TAOK1, ANG, PCMT1, ENO4, GIMAP7, AMER1, ABCB1, CXADR, FAM168B, SLC7A11, ATM, ZNF417, FAM234B, HMGN4, SNX2, ACVR2A, DMXL1, BAG2, NAA25, PLD1, RGS5, MESD, MX2, SNX24, RPS6KB1, CREBZF, BRI3BP, MRPS14, TNFAIP8, UBE2N, DENND5B, AIMP1, CYGB, STAT2, NFX1, RBBP9, EDA2R, RANBP3L, CDIN1, NFIX, ZFX, EPDR1, CCDC137, PLBD2, SLC38A1, AFMID, ECE1, TRPV2, SLC1A2, GLYR1, PWWP2A, NT5C1B-RDH14, HTRA2, RAB3B, NAMPT, RNF152, FGF14, PHC3, ABI2, RUBCN, ITGB1, IL6ST, ZEB2, AGO2, NF2, WDR72, RUNX1T1, FOXC1, CAB39, UBE2A, MRFAP1L1, ALDH1B1, SLC2A10, HSPA1A, ZNF562, NAB1, STAT1, PTPN11, BET1L, TOX, ACBD5, RGS2, PLA2G12A, PARD6B, IGLON5, DDIT4, ADAMTS9, FAM177A1, RBM23, STMN1, TMEM41A, IRS1, ADAM9, USP25, ATP7A, LHFPL5, CCNT2, SWT1, IGF1R, PLXDC2, MAP3K2, FABP7, MGRN1, PSMA5, CYCS, MXRA5, ETV6, SLC2A12, PRKCE, UBE2H, KLHL15, TMX3, ALG14, RPL22, SESN2, PDS5B, PFN1, IRS2, BTBD19, RAP2B, C9orf40, E2F8, STK40, TMED9, RANBP2, RANGAP1, DLG2, STARD8, PHC2, PCDH15, DUSP6, RNF115, NSUN3, SLFN5, CELF1, ZNF134, HSP90B1, MBNL2, SV2B, HECA, MSANTD4, CISD1, ZSWIM1, ETF1, MLLT3, STN1, GMFB, CTSE, ZNF529, SEC23IP, MYLK3, CFAP44, DPH3, NAA30, TP53, TMSB4X, DCUN1D3, TMEM67, FUT9, ZNF260, SESN3, PAPSS2, SYNGR2, STAT5A, GPR171, ENTHD1, PURA, CYB5A, TSPAN2, EHD3, MRPS6, PPP1R16B, UQCC1, ZC4H2, KLHL23, ELL2, AMOTL2, KATNAL1, KAT6A, MDM2, G3BP1, ARPC5L, CYP26B1, PDZD8, NFIA, CYP1B1, UGT2B4, MAP1B, GLI2, SDC4, LATS2, PARD6G, MKNK2, PHF5A, TRIM2, GOSR1, DHRS3, IGF1, YWHAG, ZCCHC24, FHL2, PRPS2, SLC7A5, CD36, C12orf60, ARTN, RTL8C, MBD6, WASL, GLRX2, EPB41L3, ARPP19, SINHCAF, ZNF268, ITGB8, PLEKHA3, EPS15, EML1, CACNG8, CHIC1, PRKCA, CNTD1

Column: Table_8.XLSX-hsa-mir-520f-Target
Caption: miRNAs. We found target genes for 8 common miRNAs by searching the miRtarbase database (**Supplementary Table 8**)  Target genes corresponding to shared miRNAs  Click here for additional data file
Genes (589): GLRB, FERRY3, PTCD3, CAMK2A, FAM8A1, ITGA2, KLHL28, RPL14, PPP3CA, RSBN1, SPATA6, CRTC1, SAT2, SPRY4, PDGFRB, KBTBD6, TNRC18, ATF6, ATXN7, RCOR3, ASF1B, MAPK10, RGL1, GLO1, EFHC1, METAP1, CAMK2N1, DNAJC9, SLC26A4, RPL32, GOLT1B, PTGDR2, OSBPL2, MAT2A, GATAD2B, BAGE4, ELK4, NCKAP1, TUB, BCL7B, FAF2, WNT5A, PM20D2, DLX1, SLC36A1, FAM153A, FBN1, CNTNAP2, KMT2A, DIAPH2, LGALS8, RTN4, MTMR3, DEPDC4, ZNF597, RP2, ITPR3, MEGF8, CBX5, ARHGEF3, ZFHX3, ZNF799, APOL6, ALDH9A1, PCGF3, ZNF226, P2RX4, ZNF443, RHBDL3, ORMDL3, BTN3A2, FAM91A1, MINK1, ZYG11B, PRKAA1, CDC50A, SLC25A36, FOSL2, UBE2B, TMTC3, EIF2S1, RAB22A, PBX1, DCAF1, HIPK1, ACOT13, FBXL7, SEC63, ZNF473, GLCE, ZNF776, PURB, BPNT2, LYRM2, BBIP1, ARHGAP18, BAG2, GSPT1, KLHL18, FEM1B, TGIF1, ATF6B, GXYLT1, UBL3, TAB3, RNH1, DPP4, CROT, DPH2, ESRP2, LOX, AP1S3, TMX1, SSX2IP, RPL13A, CEMIP2, SLC49A4, SMARCC2, RPS6KA4, SLC38A12, RELA, PANX1, RAD52, NSF, PLCB1, RAF1, SWI5, PRKACB, GALM, EDEM1, RPL36A-HNRNPH2, TRAPPC2, DYNC1LI2, MACIR, ASH1L, SMARCE1, PCDH7, NCALD, FBXO3, CTSS, CDKN1B, ZNF618, CFL2, CACUL1, ITPK1, BCL10, RICTOR, TXNDC17, LCLAT1, ZBTB34, ULK1, FABP2, VMA21, LPIN2, ZNF800, SMIM12, SLC17A5, FZD5, MKLN1, ZNF280B, KLF10, ZBTB47, TRIM55, SULF2, CCDC93, PIN4, CAPZA1, OGA, SF3B3, WDR36, YPEL5, KMT2E, OXER1, SAXO2, PDIK1L, NAMPT, PLEKHB2, MIER1, ACADSB, ZNFX1, PPP1R14C, BBX, RNF157, PAPLN, IFT20, SCPEP1, MCL1, UBE2N, MAPK1, COLEC12, C22orf39, SLC20A2, ZNF75D, TMEM101, GREB1, SLC22A23, GDAP2, RBL1, TUBG1, IDE, GNS, RB1CC1, RANBP2, MBP, CNOT6, MALT1, POTEM, MYCBP, PSD3, RASSF9, CMTM4, PFAS, PRRC1, EIF4E, SUSD6, CCDC170, CXCL8, KPNA1, C4A, PBRM1, GPC6, H2AZ2, SFXN1, BACH1, RNF8, RBM12B, DNAJC27, CLIC4, TSEN34, SAR1B, TBL1XR1, MAU2, ATG10, UBASH3B, TMEM154, EPN2, HPS5, SLC39A9, IL6ST, CGGBP1, NMT2, COQ10B, TENT2, PGPEP1, ARL4C, FOXK2, NKAIN4, RBM24, RABAC1, RSPO3, PDCL, OSBPL8, PHLPP2, RABL6, RBM18, ANKRD33B, IFFO1, ARID4B, GTPBP2, SLC35F5, TWF1, NPR3, STEAP4, ANKS4B, SLC46A1, SORD, ZC3H11A, STAB2, ABHD15, RNF216, GALNT3, USP46, RASAL2, SLC41A1, PDE4DIP, PRND, MME, ATP6V1B2, KCNB1, ZNF385C, MFAP3, KSR2, ATAD2, SNX3, BAGE5, ZZZ3, C5orf63, PAN3, RND3, CLIP4, ZNF436, ZFP36L2, HAUS2, SLC30A7, LGR4, SIPA1L2, FECH, CDK6, PLSCR4, PALM2AKAP2, KRT20, HIP1, IPO5, SAMTOR, FIGN, PAFAH1B1, CCR5, NAV3, HIBADH, PRDM2, RNASEH1, SERBP1, TWSG1, EEPD1, SYNJ2BP, HFE, CD164, TMEM185A, CAPRIN2, NECAP1, ATXN3, LIMS3, NUP58, FNDC3A, MARF1, ACOX1, SETBP1, MOB4, XAF1, ZNF365, EEIG2, OPCML, SP1, CREBRF, AKAIN1, FAM156A, PAK2, TARDBP, SRPK1, UBN2, RAB11FIP4, RPS6KA1, THBS1, BTN3A1, H2AC20, GUCY1A1, C2orf69, KCTD10, RAB10, ZNF557, IDO2, TNRC6A, TMED7, NDUFA6, SRD5A3, GTPBP4, KIAA0513, TM4SF5, DENND5B, SELENOI, GOSR2, SPARC, DHX33, IRGQ, MYO1D, IRF2, FARSB, ZFP91, LRP12, ADD1, B3GNT7, TMEM192, ROCK1, TSR1, PRICKLE1, HS2ST1, MAP3K20, NBPF11, MACROH2A1, ANGPTL7, LMAN1, SEL1L3, MFN2, ZFYVE26, KLF4, ITGB8, MICA, TRIML2, CYB5R1, RBCK1, PHC3, FZD3, LEFTY1, AKT3, TIPARP, AKTIP, RAB8B, APPL2, RNMT, BMPR2, EEF1AKMT3, MRM3, AP2B1, KLHL7, NUAK1, TRERF1, MEGF9, NEMP1, PRICKLE2, ITSN1, TRIM44, CHURC1, SORCS2, NR4A2, TTL, AQP9, SF3A1, KIF5B, CAPRIN1, MSL1, UBE2NL, NHS, RIMKLB, MRNIP, RGMB, MKNK2, AREL1, TAOK1, HAVCR2, KIAA1143, TPD52, PSMB2, PPARD, ARFGAP2, SAMD12, CENPO, SEMA5A, SLC25A43, PPP1CB, ZNF345, EDA2R, CD83, WIPF2, ZBTB20, FAM124A, AR, PTPN21, GLDN, SIK1, PAPOLB, SPRED1, ZCCHC3, SDC4, FAABTP, TRPS1, ELOC, RAD51D, OTUD3, TTC8, PPP1R2, CISD1, HNRNPA0, HLA-DPB1, ERLIN1, CMSS1, DNAJC5G, SFXN3, ASPH, RTL6, EDEM3, TTC23, ANK2, RAP1A, HTR2A, TRMT13, NUP214, VPS26A, SEC13, TFAP4, DERL2, NFYA, TMEM196, SLC16A6, PFN2, UPF3A, TRIP11, LDLRAD4, DNAJA2, C6orf89, IGDCC4, CKAP4, TRIM36, KLF7, RABGAP1, RUBCN, WWTR1, SLC16A9, ZNF385A, SPATA31D4, TBCEL, HIGD1A, AGPAT4, KICS2, ESYT2, NIN, THUMPD1, MSANTD4, C4orf46, CYTH4, DDHD1, RAB11A, ZCCHC9, AEBP2, ELOA, CTSC, JCAD, MED13, C4B, MAP1B, TRAM2, ZKSCAN1, DKK3, TCHP, KREMEN1, ARSB, TRPV1, LTN1, USP53, ADA2, GABRE, PRC1, HEY2, CYP26B1, SOCS3, POLK, SUOX, CMC4, CRTC2, MON2, CASP8AP2, VPS35, MYO19, PARM1, ZNF480, UNK, SLC35E1, PRDM4, EPS8, ABCA1, AAGAB, RAD18, DYNLT3, HNRNPH2, YWHAQ, POMP, ST3GAL5, LSAMP, AGPAT1, CDON, ZFP90, TMEM47, SCARB2, TMEM106A, CREB3L2, AMOT, FARP1, CYBRD1, ELOVL7, MTMR6, TBC1D14, FAM156B, FRAS1, YOD1, PPP1R3F, TGFBI, TEX30, ZMYND11, MMP3, OSTM1, ADAT2, ZC3H13, AVL9, MLX, TMEM263, SLC35D1, ZNF462, ABHD2, PTGFR, NR2C2
